Paper: PMC11332729
Source: Rummagene, which extracts columns of genes from supplementary tables. Genes are given as human symbols even where the study used another organism, and not in the table's order.

Column: medi-103-e39350.nxml-Table_1-Unnamed_0
Genes (6): BGLAP GAPDH LPL PPARG RUNX2 SPP1
